Paper: PMC8511120
Gene lists read by software from the paper's tables and supplementary files (Rummagene). Names were converted to human gene symbols, whatever the organism studied; row order is not kept.

Column: 41420_2021_676_MOESM2_ESM.docx-0-Gene_ID
Caption: manufacturer’s protocol. Results were expressed as 2−ΔΔCt and all primers were shown in Table **S2**  Table S2
Genes (7): TLR4 GAPDH TLR2 TLR5 TLR6 TLR1 TLR3
